Gene lists read by software from the paper's tables and supplementary files (Rummagene). Names were converted to human gene symbols, whatever the organism studied; row order is not kept.

Genes (33): CCR7, CCR8, CD2, CD3E, CD68, CD79A, CD8B, CSF1R, CTLA4, GZMB, HLA-DPA1, HLA-DQB1, HLA-DRA, IL10, IL13, IL17A, IL21, IRF5, KIR2DL3, KIR2DL4, KIR2DS4, KIR3DL1, KIR3DL2, KIR3DL3, LAG3, MS4A4A, STAT1, STAT4, STAT5A, STAT5B, STAT6, STIM1, VSIG4
Column: JO2022-9499317.nxml-Table_1-Description

Paper: PMC11401682
